Source: Rummagene, which extracts columns of genes from supplementary tables. Genes are given as human symbols even where the study used another organism, and not in the table's order.

Genes (13): COL2A1, COL4A4, COL4A5, COL4A6, COL6A6, GAPDH, LAMC3, MCHR2, PRL, THBS2, THBS4, TSHR, VWF
Column: main.nxml--Primer_name

Paper: PMC8350522
